Source: Rummagene, which extracts columns of genes from supplementary tables. Genes are given as human symbols even where the study used another organism, and not in the table's order.

Genes (7): MMP9 MMP14 MMP13 PTEN GDF5 MMP3 SOX9
Column: ijms-21-03601.nxml--Target
Caption: crucial role in the metabolic dysregulation by regulating the gene expression of NP cells (**Table 1**)  microRNAs associated with ECM degradation in DDD and their corresponding targets. MMP: matrix metalloproteinases; IL-6/STAT3: interleukin-6/signal transducer and activator of transcription 3; GDF5: growth differentiation factor 5; SOX9: SRY-box transcription factor 9; PTEN: phosphatase and tensin homolog proteinMMP-3MMP-14MMP-13MMP-9IL-6/STAT3GDF5SOX9PTEN

Paper: PMC7279351
